Paper: PMC10991647
Gene lists read by software from the paper's tables and supplementary files (Rummagene). Names were converted to human gene symbols, whatever the organism studied; row order is not kept.

Column: 40643_2023_696_MOESM1_ESM.docx-0-Gene
Genes (6): ACSL1 CPT2 ACOX1 CPT1A NR1H4 GAPDH
